Paper: PMC8461026
Gene lists read by software from the paper's tables and supplementary files (Rummagene). Names were converted to human gene symbols, whatever the organism studied; row order is not kept.

Column: fcell-09-718803.nxml--Protein
Caption: used for exosome extraction, including sucrose gradient centrifugation, immune-affinity, SEC, isolation kits, and UC (**Table 2**)  Altered levels of exosomal proteins in ALSSOD1TDP-43FUSDPRNOC2LPDCD6IPVCANSERPINA3PTPRZ1C1QCCCDC19MYL6BMARCOFCGBPFOLR1RELNCFBCHMP4AInterleukin-6STAU1DHX30189 proteins
Genes (19): C1QC, VCAN, NOC2L, PTPRZ1, TARDBP, SERPINA3, SOD1, RELN, FOLR1, DHX30, PDCD6IP, FCGBP, MYL6B, CFAP45, CHMP4A, STAU1, CFB, FUS, MARCO
